Paper: PMC3813482
Gene lists read by software from the paper's tables and supplementary files (Rummagene). Names were converted to human gene symbols, whatever the organism studied; row order is not kept.

Column: pone.0078589.s002.docx-0-DOWNREGULATED
Caption: altered in expression, IGF-1 mRNA level was increased ~15 fold within 72 hours post-irradiation (**Table S1**)  Human Cellular Senescence Array. Subconfluent cultures of HPAEC were irradiated (10 Gy) or sham-irradiated. At 72 hours post-irradiation, 1.0 μg of RNA was subjected to reverse transcription in a total volume of 20 ml using High Capacity RNA-cDNA mix kit (Applied Biosystems) and a human cellular senescence array analysis was performed according to manufacturer’s instructions (Qiagen, SABiosciences) (n = 1). Genes with at least 1.5 fold upregulation or downregulation were tabulated. (DOCX)  Click here for additional data file
Genes (55): ALDH1A3 ATM BMI1 CCNA2 CCNB1 CCND1 CCNE1 CD44 CDC25C CDK2 CDK4 CDKN1A CDKN1B CDKN1C CDKN2A CDKN2B CDKN2C CHEK1 CHEK2 COL3A1 E2F1 E2F3 EGR1 ETS1 ETS2 FN1 IGF1 ING1 IRF7 MAP2K1 MAPK14 MDM2 MORC3 MYC NBN NFKB1 PCNA PIK3CA PLAU PTEN RB1 RBL1 RBL2 SERPINB2 SERPINE1 SIRT1 SOD2 TBX2 TBX3 TERF2 TERT TGFB1 TGFB1I1 TP53BP1 TWIST1
